Source: Rummagene, which extracts columns of genes from supplementary tables. Genes are given as human symbols even where the study used another organism, and not in the table's order.

Genes (10): APOA1 CD36 DGAT1 MYO18A PHB1 PLEKHA1 PTPN11 TRAT1 TRIM5 WRNIP1
Column: Data_Sheet_1.xlsx-S6-Unnamed_648
Caption: = 125 and GSE57495 (n = 63), were utilized as the external validation cohorts (**Supplementary Table S1**)  Click here for additional data file

Genes (10): APOA2 BCL2 CLEC4A PSMB2 PSMF1 RAB44 SERPINB9 SLC46A2 SNX4 ZCCHC3
Column: Data_Sheet_1.xlsx-S6-Unnamed_649
Caption: = 125 and GSE57495 (n = 63), were utilized as the external validation cohorts (**Supplementary Table S1**)  Click here for additional data file

Genes (10): APOB CD38 FCN3 FOXP3 GBF1 IRAG2 PIGR PSMB3 PTPRC RELA
Column: Data_Sheet_1.xlsx-S6-Unnamed_650
Caption: = 125 and GSE57495 (n = 63), were utilized as the external validation cohorts (**Supplementary Table S1**)  Click here for additional data file

Genes (10): BCAR1 CAV1 EXOSC3 ICAM1 LRP1 NKX3-2 PIK3C3 PSMB4 RELB TNFSF13
Column: Data_Sheet_1.xlsx-S6-Unnamed_651
Caption: = 125 and GSE57495 (n = 63), were utilized as the external validation cohorts (**Supplementary Table S1**)  Click here for additional data file

Genes (10): ACTB LTA4H NLRP10 NR1D1 PIK3CA PSMB5 PTPRJ RIPK2 RUNX1 ZBTB7B
Column: Data_Sheet_1.xlsx-S6-Unnamed_652
Caption: = 125 and GSE57495 (n = 63), were utilized as the external validation cohorts (**Supplementary Table S1**)  Click here for additional data file

Genes (10): CD40 CLEC4D IRAK4 LTA PIK3CB PSMB6 PTPRZ1 RPS3 SKAP1 SNAP23
Column: Data_Sheet_1.xlsx-S6-Unnamed_653
Caption: = 125 and GSE57495 (n = 63), were utilized as the external validation cohorts (**Supplementary Table S1**)  Click here for additional data file

Genes (10): BAX CBFB CD47 LTF PIK3CD PSMB7 RAB7B RPS6KA3 SIGLEC5 ZNF580
Column: Data_Sheet_1.xlsx-S6-Unnamed_654
Caption: = 125 and GSE57495 (n = 63), were utilized as the external validation cohorts (**Supplementary Table S1**)  Click here for additional data file

Genes (10): CREG1 ICAM2 IKBKE LEF1 LY9 MARCO PIK3R1 PSMB8 PURB RPS19
Column: Data_Sheet_1.xlsx-S6-Unnamed_655
Caption: = 125 and GSE57495 (n = 63), were utilized as the external validation cohorts (**Supplementary Table S1**)  Click here for additional data file

Genes (10): CD180 HCAR2 IL18R1 KMT2C LRRC14 MZB1 PIK3R2 PSMB9 RIPK1 RPS27A
Column: Data_Sheet_1.xlsx-S6-Unnamed_656
Caption: = 125 and GSE57495 (n = 63), were utilized as the external validation cohorts (**Supplementary Table S1**)  Click here for additional data file

Genes (10): C1RL ICAM3 IQGAP1 LYN PLA2G1B PSMB10 PUM1 RAF1 RIPK2 S100A1
Column: Data_Sheet_1.xlsx-S6-Unnamed_657
Caption: = 125 and GSE57495 (n = 63), were utilized as the external validation cohorts (**Supplementary Table S1**)  Click here for additional data file

Genes (10): CD79A CD84 FADD ICAM4 PSMC1 RAG1 S100A8 SH2D1A TLR7 UBASH3A
Column: Data_Sheet_1.xlsx-S6-Unnamed_658
Caption: = 125 and GSE57495 (n = 63), were utilized as the external validation cohorts (**Supplementary Table S1**)  Click here for additional data file

Genes (10): CD320 CD79B CLEC4G GGH LYZ PLCG1 PSMC2 RAG2 RIOK3 S100A9
Column: Data_Sheet_1.xlsx-S6-Unnamed_659
Caption: = 125 and GSE57495 (n = 63), were utilized as the external validation cohorts (**Supplementary Table S1**)  Click here for additional data file

Genes (9): CFB EIF2B4 ID2 PLCG2 PSMC3 RARA TESPA1 TLR8 VNN1
Column: Data_Sheet_1.xlsx-S6-Unnamed_660
Caption: = 125 and GSE57495 (n = 63), were utilized as the external validation cohorts (**Supplementary Table S1**)  Click here for additional data file

Genes (9): CEACAM1 CPNE3 EIF2B3 ELMO1 PLD2 PSMC4 RARG SPG21 STING1
Column: Data_Sheet_1.xlsx-S6-Unnamed_661
Caption: = 125 and GSE57495 (n = 63), were utilized as the external validation cohorts (**Supplementary Table S1**)  Click here for additional data file

Genes (10): ARRB2 CCL5 CPNE1 EIF2B2 GAB2 PDCD1 PLSCR1 PSMC5 RB1 TREML1
Column: Data_Sheet_1.xlsx-S6-Unnamed_662
Caption: = 125 and GSE57495 (n = 63), were utilized as the external validation cohorts (**Supplementary Table S1**)  Click here for additional data file

Genes (10): AP1M1 ARID4A ATXN1L CCL19 EIF2B5 IL20RB PDCD2 PSMC6 PSMD6 SMAD7
Column: Data_Sheet_1.xlsx-S6-Unnamed_663
Caption: = 125 and GSE57495 (n = 63), were utilized as the external validation cohorts (**Supplementary Table S1**)  Click here for additional data file

Genes (10): ARSA BCL10 CD300E MGAM PDE4B PSMD1 RBBP5 TLR9 TRIL XCL1
Column: Data_Sheet_1.xlsx-S6-Unnamed_664
Caption: = 125 and GSE57495 (n = 63), were utilized as the external validation cohorts (**Supplementary Table S1**)  Click here for additional data file

Genes (10): ARSB BCL2 CFI GPATCH3 PJA2 PSMD2 RAB29 SCARA3 SERPINB12 TREM2
Column: Data_Sheet_1.xlsx-S6-Unnamed_665
Caption: = 125 and GSE57495 (n = 63), were utilized as the external validation cohorts (**Supplementary Table S1**)  Click here for additional data file

Genes (10): BTRC ELMO2 IFI16 MAN2B1 NR1H4 PDE4D PSMD3 RELB STBD1 TREM1
Column: Data_Sheet_1.xlsx-S6-Unnamed_666
Caption: = 125 and GSE57495 (n = 63), were utilized as the external validation cohorts (**Supplementary Table S1**)  Click here for additional data file

Genes (10): CDC42 DPF2 IFIT1 MANBA NCKIPSD PGLYRP1 PSMD4 SASH3 SEC14L1 WASL
Column: Data_Sheet_1.xlsx-S6-Unnamed_667
Caption: = 125 and GSE57495 (n = 63), were utilized as the external validation cohorts (**Supplementary Table S1**)  Click here for additional data file

Genes (9): BLK IFNA2 IL23A KLHL6 MBL2 PSMD5 REST SHLD2 TNFSF18
Column: Data_Sheet_1.xlsx-S6-Unnamed_668
Caption: = 125 and GSE57495 (n = 63), were utilized as the external validation cohorts (**Supplementary Table S1**)  Click here for additional data file

Genes (9): CD46 CYRIB IFNAR2 MYO1G PGLYRP4 RC3H2 RET RNF8 TRIM15
Column: Data_Sheet_1.xlsx-S6-Unnamed_669
Caption: = 125 and GSE57495 (n = 63), were utilized as the external validation cohorts (**Supplementary Table S1**)  Click here for additional data file

Genes (9): CD177 ENPP3 IFNB1 IL33 MFNG NOD2 PARP14 PGLYRP1 RHAG
Column: Data_Sheet_1.xlsx-S6-Unnamed_670
Caption: = 125 and GSE57495 (n = 63), were utilized as the external validation cohorts (**Supplementary Table S1**)  Click here for additional data file

Genes (9): BCL3 CD1C IFIH1 IRGM MGST1 OTULIN PDPK1 PPARG PSMD7
Column: Data_Sheet_1.xlsx-S6-Unnamed_671
Caption: = 125 and GSE57495 (n = 63), were utilized as the external validation cohorts (**Supplementary Table S1**)  Click here for additional data file

Genes (9): ASAH1 BCL6 CARD9 CD3D GPRC5B IFNG MED1 PSMD8 SYNGR1
Column: Data_Sheet_1.xlsx-S6-Unnamed_672
Caption: = 125 and GSE57495 (n = 63), were utilized as the external validation cohorts (**Supplementary Table S1**)  Click here for additional data file

Genes (8): CD244 EXO1 IFNGR1 MICB RSAD2 RTN4 SFPQ SMAP1
Column: Data_Sheet_1.xlsx-S6-Unnamed_673
Caption: = 125 and GSE57495 (n = 63), were utilized as the external validation cohorts (**Supplementary Table S1**)  Click here for additional data file

Genes (9): CD3E IFNGR2 MIF NFKBIZ OTUD4 PF4 PSMD9 RORA VAPA
Column: Data_Sheet_1.xlsx-S6-Unnamed_674
Caption: = 125 and GSE57495 (n = 63), were utilized as the external validation cohorts (**Supplementary Table S1**)  Click here for additional data file

Genes (9): APOD CD14 CD3G CFP CXCL9 PSMD10 RORC SFTPD TRPM4
Column: Data_Sheet_1.xlsx-S6-Unnamed_675
Caption: = 125 and GSE57495 (n = 63), were utilized as the external validation cohorts (**Supplementary Table S1**)  Click here for additional data file

Genes (9): BCR CD19 CD247 IGF1 LIME1 MLH1 PELI1 PGC WIPF3
Column: Data_Sheet_1.xlsx-S6-Unnamed_676
Caption: = 125 and GSE57495 (n = 63), were utilized as the external validation cohorts (**Supplementary Table S1**)  Click here for additional data file

Genes (9): APOE CD4 CLEC7A MME NAPRT PGF PSMD11 RNF125 RPS14
Column: Data_Sheet_1.xlsx-S6-Unnamed_677
Caption: = 125 and GSE57495 (n = 63), were utilized as the external validation cohorts (**Supplementary Table S1**)  Click here for additional data file

Genes (9): IGF2 MMP8 MS4A3 PHB1 PPP2R3C PSMD12 RPS19 RPS6KA5 SKP1
Column: Data_Sheet_1.xlsx-S6-Unnamed_678
Caption: = 125 and GSE57495 (n = 63), were utilized as the external validation cohorts (**Supplementary Table S1**)  Click here for additional data file

Genes (9): IGFBP2 MFHAS1 MMP9 PIK3C3 PSMD13 RRAS SNAP29 SUSD4 WNK1
Column: Data_Sheet_1.xlsx-S6-Unnamed_679
Caption: = 125 and GSE57495 (n = 63), were utilized as the external validation cohorts (**Supplementary Table S1**)  Click here for additional data file

Genes (8): CD28 MAPKAPK2 MMP12 PIK3CA PSME1 RNF31 SATB1 SFTPA1
Column: Data_Sheet_1.xlsx-S6-Unnamed_680
Caption: = 125 and GSE57495 (n = 63), were utilized as the external validation cohorts (**Supplementary Table S1**)  Click here for additional data file

Genes (8): BGLAP CD80 MNDA PIK3CB PSME2 RIF1 SLC11A1 TIFA
Column: Data_Sheet_1.xlsx-S6-Unnamed_681
Caption: = 125 and GSE57495 (n = 63), were utilized as the external validation cohorts (**Supplementary Table S1**)  Click here for additional data file

Genes (8): APPL2 BMX BPIFB1 CEACAM1 MPO ORMDL3 PIK3CD PTAFR
Column: Data_Sheet_1.xlsx-S6-Unnamed_682
Caption: = 125 and GSE57495 (n = 63), were utilized as the external validation cohorts (**Supplementary Table S1**)  Click here for additional data file

Genes (7): CCL3 CD14 CD86 IFIT1B PIK3R1 POLR3D PSPC1
Column: Data_Sheet_1.xlsx-S6-Unnamed_683
Caption: = 125 and GSE57495 (n = 63), were utilized as the external validation cohorts (**Supplementary Table S1**)  Click here for additional data file

Genes (8): CCL19 CD19 CD33 EIF2AK4 PIK3R2 PPP3CA S100A14 SRC
Column: Data_Sheet_1.xlsx-S6-Unnamed_684
Caption: = 125 and GSE57495 (n = 63), were utilized as the external validation cohorts (**Supplementary Table S1**)  Click here for additional data file

Genes (7): BRAF CD22 ITM2A PLA2G1B PPP3CB PRDM1 TARM1
Column: Data_Sheet_1.xlsx-S6-Unnamed_685
Caption: = 125 and GSE57495 (n = 63), were utilized as the external validation cohorts (**Supplementary Table S1**)  Click here for additional data file

Genes (7): BLM CLEC6A IL27RA MSH2 PPP3R1 STAT5B UBASH3A
Column: Data_Sheet_1.xlsx-S6-Unnamed_686
Caption: = 125 and GSE57495 (n = 63), were utilized as the external validation cohorts (**Supplementary Table S1**)  Click here for additional data file

Genes (7): CD28 CD36 LGR4 MX1 PLCG1 STAT6 VSIR
Column: Data_Sheet_1.xlsx-S6-Unnamed_687
Caption: = 125 and GSE57495 (n = 63), were utilized as the external validation cohorts (**Supplementary Table S1**)  Click here for additional data file

Genes (8): ADGRB1 DDX60 GRAP2 MX2 PLCG2 SCAMP1 STK11 TMEM91
Column: Data_Sheet_1.xlsx-S6-Unnamed_688
Caption: = 125 and GSE57495 (n = 63), were utilized as the external validation cohorts (**Supplementary Table S1**)  Click here for additional data file

Genes (9): APP GMFG MAVS MUC16 MYB PLD2 PRKACA SEMA4A STX4
Column: Data_Sheet_1.xlsx-S6-Unnamed_689
Caption: = 125 and GSE57495 (n = 63), were utilized as the external validation cohorts (**Supplementary Table S1**)  Click here for additional data file

Genes (8): LPXN MYH2 NPLOC4 PLSCR1 RAB3D SFRP1 STXBP1 WDFY1
Column: Data_Sheet_1.xlsx-S6-Unnamed_690
Caption: = 125 and GSE57495 (n = 63), were utilized as the external validation cohorts (**Supplementary Table S1**)  Click here for additional data file

Genes (9): AIM2 ATP6AP1 CD40 COL20A1 MYO1C PRKACB RAET1G SFRP2 VAMP7
Column: Data_Sheet_1.xlsx-S6-Unnamed_691
Caption: = 125 and GSE57495 (n = 63), were utilized as the external validation cohorts (**Supplementary Table S1**)  Click here for additional data file

Genes (9): CXCR5 MYO10 PRDX6 PRKACG PTPN1 SYK THEMIS2 TICAM2 TLR9
Column: Data_Sheet_1.xlsx-S6-Unnamed_692
Caption: = 125 and GSE57495 (n = 63), were utilized as the external validation cohorts (**Supplementary Table S1**)  Click here for additional data file

Genes (8): CD36 CD40LG CEACAM6 MAP3K7 NFKBIZ POLR3B PTPN2 TREM2
Column: Data_Sheet_1.xlsx-S6-Unnamed_693
Caption: = 125 and GSE57495 (n = 63), were utilized as the external validation cohorts (**Supplementary Table S1**)  Click here for additional data file

Genes (8): AZI2 BTK CD44 INAVA NBN PSMF1 PTPN6 SASH3
Column: Data_Sheet_1.xlsx-S6-Unnamed_694
Caption: = 125 and GSE57495 (n = 63), were utilized as the external validation cohorts (**Supplementary Table S1**)  Click here for additional data file

Genes (8): BTN1A1 CD38 CD47 DCLRE1C NCK1 PRKCB PTPN11 SHLD2
Column: Data_Sheet_1.xlsx-S6-Unnamed_695
Caption: = 125 and GSE57495 (n = 63), were utilized as the external validation cohorts (**Supplementary Table S1**)  Click here for additional data file

Genes (9): ACLY BCAR1 CD53 CIAO3 IGL PRKCD RC3H2 SLAMF7 TEC
Column: Data_Sheet_1.xlsx-S6-Unnamed_696
Caption: = 125 and GSE57495 (n = 63), were utilized as the external validation cohorts (**Supplementary Table S1**)  Click here for additional data file

Genes (9): CD58 IGLL1 NDUFC2 NR1D1 POU4F1 PRKCE PTPRS SHH TFRC
Column: Data_Sheet_1.xlsx-S6-Unnamed_697
Caption: = 125 and GSE57495 (n = 63), were utilized as the external validation cohorts (**Supplementary Table S1**)  Click here for additional data file

Genes (9): CD47 IHH NEU1 PAG1 POU4F2 PTX3 RBM15 SOCS5 TGFB1
Column: Data_Sheet_1.xlsx-S6-Unnamed_698
Caption: = 125 and GSE57495 (n = 63), were utilized as the external validation cohorts (**Supplementary Table S1**)  Click here for additional data file

Genes (9): BMI1 CD59 IKBKB IKBKE MED1 NFKB1 PVR SELENOS TGFB2
Column: Data_Sheet_1.xlsx-S6-Unnamed_699
Caption: = 125 and GSE57495 (n = 63), were utilized as the external validation cohorts (**Supplementary Table S1**)  Click here for additional data file

Genes (8): CD59 CD63 IL1B IL25 NECTIN2 NME2 PRKCH THY1
Column: Data_Sheet_1.xlsx-S6-Unnamed_700
Caption: = 125 and GSE57495 (n = 63), were utilized as the external validation cohorts (**Supplementary Table S1**)  Click here for additional data file

Genes (8): BRK1 C1QBP CD68 CXCL16 IL1R1 LRRC14 NOTCH2 OTUD4
Column: Data_Sheet_1.xlsx-S6-Unnamed_701
Caption: = 125 and GSE57495 (n = 63), were utilized as the external validation cohorts (**Supplementary Table S1**)  Click here for additional data file

Genes (9): BCL11B IL2 LIME1 NLRC4 PKN1 PNP PUM1 TLR1 TMEM63A
Column: Data_Sheet_1.xlsx-S6-Unnamed_702
Caption: = 125 and GSE57495 (n = 63), were utilized as the external validation cohorts (**Supplementary Table S1**)  Click here for additional data file

Genes (9): ADGRE5 CACTIN CD79A IL2RA NPPA PRKCQ RNF125 SIX1 TLR2
Column: Data_Sheet_1.xlsx-S6-Unnamed_703
Caption: = 125 and GSE57495 (n = 63), were utilized as the external validation cohorts (**Supplementary Table S1**)  Click here for additional data file

Genes (9): CD79B IL4 MAP4K2 MLEC NRAS PRKCZ TESC TLR3 VPS33A
Column: Data_Sheet_1.xlsx-S6-Unnamed_704
Caption: = 125 and GSE57495 (n = 63), were utilized as the external validation cohorts (**Supplementary Table S1**)  Click here for additional data file

Genes (8): BMP4 CD81 CDA IL4R PPP2R3C PRKDC RAB27A TLR4
Column: Data_Sheet_1.xlsx-S6-Unnamed_705
Caption: = 125 and GSE57495 (n = 63), were utilized as the external validation cohorts (**Supplementary Table S1**)  Click here for additional data file

Genes (9): ACTG1 ERBIN H3C13 IL5 IST1 MATR3 OAS2 RAF1 SUSD4
Column: Data_Sheet_1.xlsx-S6-Unnamed_706
Caption: = 125 and GSE57495 (n = 63), were utilized as the external validation cohorts (**Supplementary Table S1**)  Click here for additional data file

Genes (9): GAB2 IL21 IL6 MAPK1 OAS3 RNF31 SERPING1 SLC8A3 TESPA1
Column: Data_Sheet_1.xlsx-S6-Unnamed_707
Caption: = 125 and GSE57495 (n = 63), were utilized as the external validation cohorts (**Supplementary Table S1**)  Click here for additional data file

Genes (9): ELMO1 IL6R MAPK3 OLR1 PSMD6 RARRES2 RIF1 SOD1 TLR5
Column: Data_Sheet_1.xlsx-S6-Unnamed_708
Caption: = 125 and GSE57495 (n = 63), were utilized as the external validation cohorts (**Supplementary Table S1**)  Click here for additional data file

Genes (9): APPL2 IL6ST MAPK8 MVP OPRK1 PSMD6 RELA SOS1 TSPAN6
Column: Data_Sheet_1.xlsx-S6-Unnamed_709
Caption: = 125 and GSE57495 (n = 63), were utilized as the external validation cohorts (**Supplementary Table S1**)  Click here for additional data file

Genes (9): C1QA IL7 MAPK9 ORM1 PSPC1 RELB SOX4 THOC1 TRIL
Column: Data_Sheet_1.xlsx-S6-Unnamed_710
Caption: = 125 and GSE57495 (n = 63), were utilized as the external validation cohorts (**Supplementary Table S1**)  Click here for additional data file

Genes (8): IL7R LGR4 MAPK10 ORM2 PJA2 SP3 TNF TRIM27
Column: Data_Sheet_1.xlsx-S6-Unnamed_711
Caption: = 125 and GSE57495 (n = 63), were utilized as the external validation cohorts (**Supplementary Table S1**)  Click here for additional data file

Genes (8): CXCL8 FAM3A MAP2K6 NR1H4 P2RX1 SIRPG SPI1 TNFAIP3
Column: Data_Sheet_1.xlsx-S6-Unnamed_712
Caption: = 125 and GSE57495 (n = 63), were utilized as the external validation cohorts (**Supplementary Table S1**)  Click here for additional data file

Genes (8): BPGM C1QB CDC42 CXCR2 DDX60 MAP2K7 P2RX7 RNASE3
Column: Data_Sheet_1.xlsx-S6-Unnamed_713
Caption: = 125 and GSE57495 (n = 63), were utilized as the external validation cohorts (**Supplementary Table S1**)  Click here for additional data file

Genes (7): C1QC IL10 PA2G4 PRKACA PRNP RNASE6 SPN
Column: Data_Sheet_1.xlsx-S6-Unnamed_714
Caption: = 125 and GSE57495 (n = 63), were utilized as the external validation cohorts (**Supplementary Table S1**)  Click here for additional data file

Genes (7): BTNL2 C1R IL12A NPLOC4 PLA2G3 RNASEL SPTA1
Column: Data_Sheet_1.xlsx-S6-Unnamed_715
Caption: = 125 and GSE57495 (n = 63), were utilized as the external validation cohorts (**Supplementary Table S1**)  Click here for additional data file

Genes (7): APOBEC3G CD207 CRTAM IL12B PRKACB SRC TP53BP1
Column: Data_Sheet_1.xlsx-S6-Unnamed_716
Caption: = 125 and GSE57495 (n = 63), were utilized as the external validation cohorts (**Supplementary Table S1**)  Click here for additional data file

Genes (7): ABCE1 C1S IL12RB1 PAFAH1B2 PRKACG PROS1 SRF
Column: Data_Sheet_1.xlsx-S6-Unnamed_717
Caption: = 125 and GSE57495 (n = 63), were utilized as the external validation cohorts (**Supplementary Table S1**)  Click here for additional data file

Genes (7): BRAF C2 DEFB135 IL13 LGMN POLR3B PRDX1
Column: Data_Sheet_1.xlsx-S6-Unnamed_718
Caption: = 125 and GSE57495 (n = 63), were utilized as the external validation cohorts (**Supplementary Table S1**)  Click here for additional data file

Genes (7): C3 DEFB134 IL13RA2 INAVA MASP1 PAK1 RO60
Column: Data_Sheet_1.xlsx-S6-Unnamed_719
Caption: = 125 and GSE57495 (n = 63), were utilized as the external validation cohorts (**Supplementary Table S1**)  Click here for additional data file

Genes (7): AQP3 BRCA2 HSP90B1 KLK7 PCBP2 PRKCA RPL39
Column: Data_Sheet_1.xlsx-S6-Unnamed_720
Caption: = 125 and GSE57495 (n = 63), were utilized as the external validation cohorts (**Supplementary Table S1**)  Click here for additional data file

Genes (7): FOXP3 IL15 PRKCB PSEN1 RPS6KA3 TRAF2 ZFP36L1
Column: Data_Sheet_1.xlsx-S6-Unnamed_721
Caption: = 125 and GSE57495 (n = 63), were utilized as the external validation cohorts (**Supplementary Table S1**)  Click here for additional data file

Genes (7): EXOSC3 IL17A NPDC1 PCID2 RPS6KB1 STAT1 TRAF3
Column: Data_Sheet_1.xlsx-S6-Unnamed_722
Caption: = 125 and GSE57495 (n = 63), were utilized as the external validation cohorts (**Supplementary Table S1**)  Click here for additional data file

Genes (7): AXL IL18 MUC13 RPS19 STAT3 TRAF6 ZBTB7B
Column: Data_Sheet_1.xlsx-S6-Unnamed_723
Caption: = 125 and GSE57495 (n = 63), were utilized as the external validation cohorts (**Supplementary Table S1**)  Click here for additional data file

Genes (7): B2M C3AR1 DERA IDO1 PRKCD RPS27A STAT5B
Column: Data_Sheet_1.xlsx-S6-Unnamed_724
Caption: = 125 and GSE57495 (n = 63), were utilized as the external validation cohorts (**Supplementary Table S1**)  Click here for additional data file

Genes (7): C4A GOLGA7 INHA PRKCE PSMA1 S100A1 STAT6
Column: Data_Sheet_1.xlsx-S6-Unnamed_725
Caption: = 125 and GSE57495 (n = 63), were utilized as the external validation cohorts (**Supplementary Table S1**)  Click here for additional data file

Genes (7): C4B INHBA IRAK4 PAG1 PSMA2 S100A7 ZFP36L2
Column: Data_Sheet_1.xlsx-S6-Unnamed_726
Caption: = 125 and GSE57495 (n = 63), were utilized as the external validation cohorts (**Supplementary Table S1**)  Click here for additional data file

Genes (7): C4BPA CXCL10 DYNC1LI1 IFNK PRKCH S100A8 STK3
Column: Data_Sheet_1.xlsx-S6-Unnamed_727
Caption: = 125 and GSE57495 (n = 63), were utilized as the external validation cohorts (**Supplementary Table S1**)  Click here for additional data file

Genes (7): BRK1 C4BPB INS LEF1 S100A9 SLAMF8 STK4
Column: Data_Sheet_1.xlsx-S6-Unnamed_728
Caption: = 125 and GSE57495 (n = 63), were utilized as the external validation cohorts (**Supplementary Table S1**)  Click here for additional data file

Genes (7): C5 HERC5 INPP5D PRKCQ PSMA3 S100A12 STK11
Column: Data_Sheet_1.xlsx-S6-Unnamed_729
Caption: = 125 and GSE57495 (n = 63), were utilized as the external validation cohorts (**Supplementary Table S1**)  Click here for additional data file

Genes (7): IRAK1 MUC5B PRKCZ PSMA4 RAB9B S100B SUPT6H
Column: Data_Sheet_1.xlsx-S6-Unnamed_730
Caption: = 125 and GSE57495 (n = 63), were utilized as the external validation cohorts (**Supplementary Table S1**)  Click here for additional data file

Genes (7): C5AR1 IRAK2 MZB1 PRKDC PSMA5 SAA1 SYK
Column: Data_Sheet_1.xlsx-S6-Unnamed_731
Caption: = 125 and GSE57495 (n = 63), were utilized as the external validation cohorts (**Supplementary Table S1**)  Click here for additional data file

Genes (7): ADAM17 C6 CFB ERBIN IRF1 NT5C3A PSMA6
Column: Data_Sheet_1.xlsx-S6-Unnamed_732
Caption: = 125 and GSE57495 (n = 63), were utilized as the external validation cohorts (**Supplementary Table S1**)  Click here for additional data file

Genes (7): C1RL IRF3 MAPK1 PSMA7 SERPINB4 TAL1 TNFSF4
Column: Data_Sheet_1.xlsx-S6-Unnamed_733
Caption: = 125 and GSE57495 (n = 63), were utilized as the external validation cohorts (**Supplementary Table S1**)  Click here for additional data file

Genes (7): CCR2 CEACAM1 IRF4 MAPK3 PSMB1 TBX1 TLR7
Column: Data_Sheet_1.xlsx-S6-Unnamed_734
Caption: = 125 and GSE57495 (n = 63), were utilized as the external validation cohorts (**Supplementary Table S1**)  Click here for additional data file

Genes (6): BPIFA1 CCL1 IRF7 MAP2K6 PSMB2 SFTPA2
Column: Data_Sheet_1.xlsx-S6-Unnamed_735
Caption: = 125 and GSE57495 (n = 63), were utilized as the external validation cohorts (**Supplementary Table S1**)  Click here for additional data file

Genes (7): CCL2 HNF1A ITGA2 PRNP PSMB3 TLR8 TXK
Column: Data_Sheet_1.xlsx-S6-Unnamed_736
Caption: = 125 and GSE57495 (n = 63), were utilized as the external validation cohorts (**Supplementary Table S1**)  Click here for additional data file

Genes (7): BTNL2 C7 CCL3 ITGA2B PLAC8 PSMB4 TCF3
Column: Data_Sheet_1.xlsx-S6-Unnamed_737
Caption: = 125 and GSE57495 (n = 63), were utilized as the external validation cohorts (**Supplementary Table S1**)  Click here for additional data file

Genes (7): ATP6V1D CCL3L1 CRTAM ITGA4 SPPL2B TCF7 TYRO3
Column: Data_Sheet_1.xlsx-S6-Unnamed_738
Caption: = 125 and GSE57495 (n = 63), were utilized as the external validation cohorts (**Supplementary Table S1**)  Click here for additional data file

Genes (7): ACOD1 BIN2 CCL4 ITGAL PROS1 PSMB5 ZEB1
Column: Data_Sheet_1.xlsx-S6-Unnamed_739
Caption: = 125 and GSE57495 (n = 63), were utilized as the external validation cohorts (**Supplementary Table S1**)  Click here for additional data file

Genes (7): C8A CCL5 DDX41 ITGAM LGMN PSMB6 TCF12
Column: Data_Sheet_1.xlsx-S6-Unnamed_740
Caption: = 125 and GSE57495 (n = 63), were utilized as the external validation cohorts (**Supplementary Table S1**)  Click here for additional data file

Genes (7): CCL7 DUSP22 ITGB1 MASP1 SCARA3 TCF21 UBA52
Column: Data_Sheet_1.xlsx-S6-Unnamed_741
Caption: = 125 and GSE57495 (n = 63), were utilized as the external validation cohorts (**Supplementary Table S1**)  Click here for additional data file

Genes (7): BTK CCL8 ITGB2 KLK7 NCKIPSD PSMB7 UBB
Column: Data_Sheet_1.xlsx-S6-Unnamed_742
Caption: = 125 and GSE57495 (n = 63), were utilized as the external validation cohorts (**Supplementary Table S1**)  Click here for additional data file

Genes (7): CCL11 EIF6 PSEN1 PSMB8 RAB14 TCTA UBC
Column: Data_Sheet_1.xlsx-S6-Unnamed_743
Caption: = 125 and GSE57495 (n = 63), were utilized as the external validation cohorts (**Supplementary Table S1**)  Click here for additional data file

Genes (7): C8B CCL13 IL23A ITGB7 MUC13 PRDX2 PSMB9
Column: Data_Sheet_1.xlsx-S6-Unnamed_744
Caption: = 125 and GSE57495 (n = 63), were utilized as the external validation cohorts (**Supplementary Table S1**)  Click here for additional data file

Genes (7): B2M CCL14 CYRIB ITK PSMB10 TEK UBE2D1
Column: Data_Sheet_1.xlsx-S6-Unnamed_745
Caption: = 125 and GSE57495 (n = 63), were utilized as the external validation cohorts (**Supplementary Table S1**)  Click here for additional data file

Genes (7): CCL15 ITPKB PSMA1 PSMC1 TFE3 UBE2D2 YPEL5
Column: Data_Sheet_1.xlsx-S6-Unnamed_746
Caption: = 125 and GSE57495 (n = 63), were utilized as the external validation cohorts (**Supplementary Table S1**)  Click here for additional data file

Genes (7): CCL16 ENPP3 JAK1 PSMA2 PSMC2 TFRC UBE2D3
Column: Data_Sheet_1.xlsx-S6-Unnamed_747
Caption: = 125 and GSE57495 (n = 63), were utilized as the external validation cohorts (**Supplementary Table S1**)  Click here for additional data file

Genes (7): C8G CCL17 IFNK JAK2 PDPK1 PSMC3 TGFB1
Column: Data_Sheet_1.xlsx-S6-Unnamed_748
Caption: = 125 and GSE57495 (n = 63), were utilized as the external validation cohorts (**Supplementary Table S1**)  Click here for additional data file

Genes (7): CCL18 GPRC5B JAK3 PSMA3 PSMC4 TGFB2 UBE2N
Column: Data_Sheet_1.xlsx-S6-Unnamed_749
Caption: = 125 and GSE57495 (n = 63), were utilized as the external validation cohorts (**Supplementary Table S1**)  Click here for additional data file

Genes (7): CAB39 CCL19 JUN PSMA4 PSMC5 TGFBR1 UBE2V1
Column: Data_Sheet_1.xlsx-S6-Unnamed_750
Caption: = 125 and GSE57495 (n = 63), were utilized as the external validation cohorts (**Supplementary Table S1**)  Click here for additional data file

Genes (7): C9 CCL20 KARS1 POLR3K PSMA5 PSMC6 TGFBR2
Column: Data_Sheet_1.xlsx-S6-Unnamed_751
Caption: = 125 and GSE57495 (n = 63), were utilized as the external validation cohorts (**Supplementary Table S1**)  Click here for additional data file

Genes (7): CCL21 CD244 NCR3LG1 PSMA6 PSMD1 TGFBR3 UFD1
Column: Data_Sheet_1.xlsx-S6-Unnamed_752
Caption: = 125 and GSE57495 (n = 63), were utilized as the external validation cohorts (**Supplementary Table S1**)  Click here for additional data file

Genes (7): CCL22 PECAM1 PSMA7 PSMD2 TBC1D10C THBS1 UNG
Column: Data_Sheet_1.xlsx-S6-Unnamed_753
Caption: = 125 and GSE57495 (n = 63), were utilized as the external validation cohorts (**Supplementary Table S1**)  Click here for additional data file

Genes (7): CALML5 CCL23 MIA3 PSMB1 PSMD3 THPO VAV1
Column: Data_Sheet_1.xlsx-S6-Unnamed_754
Caption: = 125 and GSE57495 (n = 63), were utilized as the external validation cohorts (**Supplementary Table S1**)  Click here for additional data file

Genes (7): ADA2 CCL24 PSMB2 PSMD4 THRA USP17L2 VAV2
Column: Data_Sheet_1.xlsx-S6-Unnamed_755
Caption: = 125 and GSE57495 (n = 63), were utilized as the external validation cohorts (**Supplementary Table S1**)  Click here for additional data file

Genes (7): CCL25 CFP EZR FERRY3 KCNN4 KLF10 PSMB3
Column: Data_Sheet_1.xlsx-S6-Unnamed_756
Caption: = 125 and GSE57495 (n = 63), were utilized as the external validation cohorts (**Supplementary Table S1**)  Click here for additional data file

Genes (7): KIR2DL1 PFKL PSMB4 PSMD5 TLR2 VTN XCL1
Column: Data_Sheet_1.xlsx-S6-Unnamed_757
Caption: = 125 and GSE57495 (n = 63), were utilized as the external validation cohorts (**Supplementary Table S1**)  Click here for additional data file

Genes (7): CX3CL1 KIR2DL2 PGAM1 PGLYRP4 PSMB5 TLR3 WAS
Column: Data_Sheet_1.xlsx-S6-Unnamed_758
Caption: = 125 and GSE57495 (n = 63), were utilized as the external validation cohorts (**Supplementary Table S1**)  Click here for additional data file

Genes (7): CD177 KIR2DL3 PGC PRDM1 PSMB6 TLR4 WIPF1
Column: Data_Sheet_1.xlsx-S6-Unnamed_759
Caption: = 125 and GSE57495 (n = 63), were utilized as the external validation cohorts (**Supplementary Table S1**)  Click here for additional data file

Paper: PMC7545319 (part 8 of 10)
